Paper: PMC7340126
Source: Rummagene, which extracts columns of genes from supplementary tables. Genes are given as human symbols even where the study used another organism, and not in the table's order.

Column: Table_1.xlsx-Table_S1_lncRNAs-Unnamed_9
Caption: expression, positive expression correlation with high and moderate penetrance genes, and known disease associations (**Supplementary Table S1**)  Click here for additional data file
Genes (10): ATM, BRCA1, BRCA2, CDH1, CHEK2, PALB2, RAD51C, TP53, XRCC2, XRCC3

Column: Table_1.xlsx-Table_S6b_INQUISIT_scores-Unnamed_2
Caption: expression, positive expression correlation with high and moderate penetrance genes, and known disease associations (**Supplementary Table S1**)  Click here for additional data file
Genes (98): ABRA, ADAM15, ARHGEF11, ASH1L, ATG10, ATP8B2, C5orf47, CA6, CASZ1, CDKN2A, CDKN2B, CENPS-CORT, CHD9, CKS1B, CLK2, CORT, CPEB4, CRABP2, CRTC2, CTSD, CXXC4, DAP3, DCST2, DFFA, DHRS3, DLX1, DLX2, DPM3, EFNA1, EFNA3, EFNA4, ENTREP3, ETV3L, EXOSC10, FDPS, FLAD1, GABPB1, GATAD2B, GBA1, GON4L, GORASP2, GSTCD, HAUS6, HCN3, IFITM10, IGF2, INS-IGF2, INTS12, ITGA6, KHDC4, KLHL9, KRTCAP2, LMNA, LRBA, MAD2L2, METAP1D, MFN2, MRPL23, MSTO1, MTAP, MTMR11, MTX1, MUC1, MYC, NFIB, NMNAT1, NSG2, PCM1, PDK1, PEX14, PGLYRP4, PKLR, PPA2, RGS10, RPS23, RUSC1, S100A13, SCAMP3, SHC1, SLC25A12, SLC27A2, SLC2A5, SLC50A1, SRM, SSBP2, SYT8, TARDBP, TET2, THBS3, TIAL1, TMEM79, TNNI2, TNNT3, TRIM46, UBE4B, USP8, ZBTB7B, ZFPM2

Column: Table_1.xlsx-Table_S8_GTEx-Unnamed_6
Caption: expression, positive expression correlation with high and moderate penetrance genes, and known disease associations (**Supplementary Table S1**)  Click here for additional data file
Genes (156): AP4E1, ASAH1, ATP6V0E1, ATP8B4, B3GALT4, BAG3, BAK1, BCL11A, BEGAIN, BNIP1, BOD1, BRD2, CACUL1, CNOT1, CNOT7, COL11A2, CPEB4, CREBRF, CSRP3, CUTA, CYP19A1, DAXX, DCLK2, DEGS2, DENND10, DIO3, DLK1, DTWD1, E2F8, EIF3A, EVL, FAM227B, FGF20, FGF7, FGL1, FREM1, GABPB1, GLDN, GOT2, GRK5, GRM4, GTF2H1, HDC, HLA-DMA, HLA-DMB, HLA-DOA, HLA-DOB, HLA-DPA1, HLA-DPB1, HLA-DQA1, HLA-DQA2, HLA-DQB1, HLA-DQB2, HLA-DRA, HLA-DRB1, HLA-DRB5, HPS5, HSD17B8, IGSF22, INPP5F, IP6K3, ITPR3, KCNC1, KCNMB2, KIFC1, LDHA, LDHAL6A, LDHC, LEMD2, LRBA, MAB21L2, MCMBP, MICU3, MISFA, MPDZ, MRGPRX2, MRGPRX3, MSX2, MTMR7, MTUS1, NANOS1, NAT1, NAT2, NAV2, NFIB, NKX2-5, NSG2, PAPOLG, PCM1, PDGFRL, PEX13, PFDN6, PHF1, PLPP4, PPP2R5C, PRDX3, PSMB8, PSMB9, PTPN5, PUS10, REL, RGL2, RGS10, RING1, RPL26L1, RPS18, RPS3A, RTL1, RXRB, SAA1, SAA2, SAA4, SAAL1, SANBR, SEC23IP, SERGEF, SFXN4, SH3D19, SLC25A29, SLC27A2, SLC38A7, SLC39A7, SLC7A2, SPPL2A, SPTY2D1, STC2, SYNGAP1, TAP1, TAP2, TAPBP, TBL1XR1, TIAL1, TIPE3, TMEM86A, TPH1, TRPM7, TSG101, UEVLD, UQCC2, USP50, USP8, VPS37A, VPS52, WARS1, WDR25, WDR46, YY1, ZBTB22, ZBTB9, ZDHHC13, ZDHHC2, ZDHHC21, ZNF248, ZNF25, ZNF33A, ZNF37A
